Paper: PMC5379985
Source: Rummagene, which extracts columns of genes from supplementary tables. Genes are given as human symbols even where the study used another organism, and not in the table's order.

Column: JEM_20161942.nxml--Gene
Caption: Clark, 2013; Fumagalli and Sironi, 2014; Karlsson et al., 2014; Siddle and Quintana-Murci, 2014. **Table 1**  Some iconic cases of positive selection in the human genomeLCTEDARSLC24A5EPAS1G6PDDARCCD36TLR1
Genes (8): SLC24A5 LCT EPAS1 TLR1 EDAR G6PD CD36 ACKR1
